Source: Rummagene, which extracts columns of genes from supplementary tables. Genes are given as human symbols even where the study used another organism, and not in the table's order.

Genes (12): CACNA1C, CDK12, GAD1, GRIK3, HCAR2, HTR2B, KCNQ1, MTOR, PDE11A, PRSS2, PRSS3, RXRA
Column: 12894_2018_386_MOESM6_ESM.xlsx-Sheet1-Search_Term
Caption: targeting 12 of the 100 genes with SNVs in the lung tumor (Additional file **6**)  Table S6. Candidate drug targets of genes with SNVs in the lung tumor. (XLSX 37 kb)

Genes (18): MUC20, MUC3A, MUC4, MUC6, OR51A4, OR8U1, OTOP1, PCDHB13, PDE4DIP, PRSS2, PRSS3, RFPL4AL1, SPATA31C2, TARP, TAS2R19, TAS2R30, TAS2R31, TPTE2
Column: 12894_2018_386_MOESM5_ESM.xlsx-Variants_Shared_by_all_tumors-Gene
Caption: similar, 168 gain/loss of single nucleotide variants (SNVs) versus 171 (Fig. 1d, Additional file **5**)  Table S5. Single nucleotide variants shared between and unique to the three tumors. (XLSX 149 kb)

Genes (75): ADAM21, AQP7, ARR3, ARX, BAGE3, BCLAF1, CDC14A, CDC27, COL4A3, COMMD3-BMI1, CPLANE1, CRYBB2, CYP2D6, CYP3A43, DDIT4, DGKZ, FAM216B, FAT4, FCHO2, FRAT1, FSTL3, GSE1, HLA-DRB1, HS6ST1, IFT70A, LILRB3, LPL, MACF1, MCUB, MLYCD, MUC16, MUC3A, MUC6, OR4C45, OR51A4, PDIA4, PFKFB1, PLEKHD1, PPAN-P2RY11, PRSS1, PRSS3, RAD18, RLIM, RPL4, RPS6KA5, RTN4, RYR2, SAA1, SCRN2, SDK1, SLC18A3, SLC25A12, SNX8, SRCIN1, STEAP1B, TAS2R43, TBC1D8, TENM2, TIGD1, TLR5, TM9SF4, TRPM7, TUBGCP2, TYW1B, UBE2H, UGT2A1, UPK3BL1, VPS13B, WDR43, WRAP53, ZFC3H1, ZFHX3, ZFR2, ZNF717, ZNF835
Column: 12894_2018_386_MOESM5_ESM.xlsx-Unique_to_upper_tract_tumor-Gene

Genes (26): CACNA1C, CDC25A, DDX3X, ELFN2, GAD1, HTR2B, IGFN1, ITGAM, KCNQ1, KMT2D, LILRB3, LRRC24, MED27, MUC3A, MUC6, OR4A16, PABPC3, PDE11A, PSCA, RXRA, SF3B1, STEAP1B, TAS2R31, TENM3, TTN, USP39
Column: 12894_2018_386_MOESM5_ESM.xlsx-common_between_Bladder_Lung-Gene

Genes (40): ABCA9, AHDC1, ANKRD36, ASCC1, ATG4C, CACNA1E, CFHR5, CIBAR1, CLEC18C, DTX2, EIF2B2, ESF1, FAM209A, FGFRL1, H2BC9, KCNJ18, KRTAP5-5, LCK, LINGO2, MTOR, MUC16, MUC3A, MUC6, NPDC1, OR2T12, OR6C2, PABPC3, PCDHGA9, PINX1, PRICKLE2, PRIM2, SGCZ, SLC35E2B, TAS2R30, TAS2R31, TAS2R46, TPTE, UNC13C, UTF1, ZNF208
Column: 12894_2018_386_MOESM5_ESM.xlsx-unique_to_Bladder_tumor-Gene

Genes (56): AHNAK2, CARMIL3, CDK12, CNN2, DEPDC5, FHOD3, FMNL2, GBF1, GRIK3, GXYLT1, GYPE, HCAR2, HELZ2, HYI, IGF2BP1, IGFN1, INTU, KLK8, KRT18, KRTAP4-11, MAGEB1, MTOR, MUC3A, MUC4, MUC5B, MUC6, NDNF, OR2T3, OR2T35, OR4A16, PABPC1, PABPC3, PARP4, PDPR, PEG3, PLEKHA5, PPWD1, RASSF9, RBFOX3, RCAN2, RNGTT, RP1L1, RPS6KA5, SERPINA2, SESN1, SLFNL1, SORD, STARD9, TAS2R31, TAS2R43, TBC1D28, THAP4, TTN, ZFHX4, ZNF286A, ZNF717
Column: 12894_2018_386_MOESM5_ESM.xlsx-unique_to_Lung_metastasis-Gene

Paper: PMC6122771
